Source: Rummagene, which extracts columns of genes from supplementary tables. Genes are given as human symbols even where the study used another organism, and not in the table's order.

Genes (11): ORAI3 STIM1 STIM2 TRPC3 TRPC4 TRPC6 TRPM6 TRPM7 TRPM8 TRPV4 TRPV6
Column: fphar-11-00968.nxml--Ca
Caption: 2014; Wang et al., 2015a; Buchanan and McCloskey, 2016; Jacquemet et al., 2016. See **Table 1**  Calcium permeable channels involved in different cancer typesVGCCsTRPsTRPC3TRPC4TRPC6TRPM6TRPM7TRPM8TRPV4TRPV6SOCsORAI3STIM1STIM2

Paper: PMC7358640
